Paper: PMC8310618
Gene lists read by software from the paper's tables and supplementary files (Rummagene). Names were converted to human gene symbols, whatever the organism studied; row order is not kept.

Column: peerj-09-11580-s002.xls-Supp_T2_VEP_rrBLUP-Unnamed_5; peerj-09-11580-s002.xls-Supp_T2_VEP_rrBLUP-Unnamed_44
Caption: Next, we used the GBM approach (see Table 2, Table 3, **Table S5**)  Supplementary tables  Click here for additional data file
Genes (730): AAAS AACS ABCA4 ABCA5 ABCC1 ABCC4 ABCC5 ACAN ACOT4 ADAMTS12 ADAMTS17 ADARB2 ADAT1 ADCY10 ADGRL2 ADGRV1 ADNP ADRA1A ADRA1B AGMO AGO1 AGO2 AGO3 AGXT2 AHI1 AIDA ALG5 ANK1 ANKRD44 ANKRD55 ANKS1B ANO3 ANXA9 APBB2 APCDD1L APOB ARFGEF3 ARHGAP21 ARHGAP24 ARHGAP29 ARHGAP9 ARID3B ARL15 ARMC9 ARMH3 ARPP21 ARSG AS3MT ASB4 ASCC3 ASIC2 ASPH ASTN2 ATE1 ATF3 ATG7 ATP10A ATP5PB ATP8A2 ATRNL1 AUTS2 B3GALNT1 B3GALT5 BACE2 BAIAP2 BANK1 BCAS1 BIN1 BIN3 BMP5 BMP7 BMPR1B BORCS7 BPIFA2 BRINP1 BRIX1 BRWD1 BTAF1 C21orf91 C5orf34 CA10 CABIN1 CACNA1C CACNA1E CACNA1I CAGE1 CAMK1D CAMK2D CAMKK1 CAMKMT CASS4 CAST CASTOR2 CBR3 CCDC175 CCDC42 CCDC63 CCDC85A CCND3 CCNJL CD27 CD69 CD83 CD96 CDA CDC42EP1 CDH13 CDH20 CDH8 CDK6 CDYL2 CENPP CEP120 CEP152 CEP295 CERS6 CFAP20 CHCHD6 CHODL CILK1 CIMIP2C CLCN3 CLDN10 CMIP CNDP2 CNGB1 CNPY1 COL15A1 COMMD10 CORO1C COX6A2 CPEB3 CPNE4 CPS1 CRACD CRB1 CREB3L2 CREB5 CRHR1 CRISP3 CSF1R CSGALNACT2 CSMD1 CSPP1 CSTF1 CTNNA3 CTNNBL1 CTNND2 CTNS CTSC CXXC5 CYBRD1 DAB1 DAB2 DCC DDOST DDR2 DENND1B DGKD DHX38 DIP2C DISC1 DLC1 DLGAP1 DLGAP4 DMRT1 DNAAF11 DNAH11 DNAH8 DNAJB13 DNAJC21 DNAJC28 DNAJC3 DNASE1 DNTTIP2 DOCK9 DOK2 DPF3 DPP10 DPYD DPYS DROSHA DTD1 DTHD1 DZIP1 E2F6 EBF1 ECM2 EDRF1 EFCAB5 EIF2B2 EIF4ENIF1 ELOA ELOVL2 ENOX1 ENPP1 EPB41 EPHA4 EPHA7 EPSTI1 ERBB4 ERC2 ETV6 EWSR1 EXOC6 EXOC6B EXT1 EXTL3 EYA2 FAM114A1 FAM13A FAM171B FAM174A FAM3B FAM3D FAM53B FAM78A FBXL7 FGF10 FGF12 FGF14 FGFR2 FHIT FKBP15 FOSL2 FRAS1 FRMD1 FRMD4A FRMD8 FRMPD2 FRRS1 FSTL5 FTO GAB2 GABARAPL2 GABBR1 GABRB2 GALNT14 GAS2 GASK1A GDAP2 GEMIN4 GFPT1 GFRA2 GGA1 GGT5 GLI1 GLI3 GLI4 GLOD4 GLRX3 GNA12 GNAL GNAQ GNAZ GPAM GPC5 GPC6 GPR149 GPR176 GRID1 GRIK4 GRM5 GTF2A1L GUCY1A2 GYPC H2AC17 HADHB HAO1 HAO2 HAP1 HCN1 HDAC4 HDAC5 HDLBP HIBADH HMBOX1 HPS5 HS3ST3A1 HS6ST3 HSP90AB1 IARS1 ICE1 ICE2 IDE IFT57 IGDCC3 IGDCC4 IGFBP7 IL12A IL17B IL1R1 IL2RB IL33R IL6ST INPP4B INPP5J INTS9 IQCJ ISM1 ISOC1 ITGAD ITGAM ITPK1 JAKMIP2 JAZF1 JKAMP KATNB1 KCND2 KCNG4 KCNH8 KCNK3 KCNQ3 KCNQ5 KIAA0513 KIAA1217 KIAA1328 KIAA1671 KIF13A KIF13B KIF17 KIF21B KIFC3 KIRREL3 KLC2 KLHDC7A KLHL29 KLHL3 KMT2C KSR2 L3HYPDH LAPTM4B LBH LGALS2 LHCGR LHFPL7 LIN7C LINC02210-CRHR1 LINGO2 LRIG3 LRRC31 LRRC4C LRRC74B LRRIQ4 MAB21L3 MACROD2 MAN2A1 MAP2K2 MAP3K13 MAP3K4 MAP3K5 MAPRE3 MARCHF4 MARS1 MAST4 MBD5 MCMDC2 MDM4 MEAK7 MECOM MED27 MEIS1 MFSD2B MGAT4C MGAT5 MGAT5B MGMT MITF MKRN1 MLIP MMD2 MND1 MOB3B MORN3 MPP7 MRC1 MRPL48 MRPS23 MRTFA MS4A4A MSMB MSR1 MSRA MTCL2 MTMR3 MTPN MTSS1 MTUS2 MVK MYBPC1 MYG1 MYH1 MYH2 MYNN MYO10 MYO16 MYO18B MYO1H MYO7A MYOT MYRFL MYRIP NALF1 NAV1 NCAM1 NCBP1 NCOR1 NDRG4 NDUFAF2 NDUFB9 NEBL NEK1 NEK7 NFE2L3 NFIA NFKBIE NHSL1 NIPAL3 NKAIN2 NOL11 NOL8 NOS1AP NOTCH4 NPAS4 NRG1 NRSN1 NRXN3 NSF NSMCE2 NUP54 OLFM1 OR2AT4 OR52W1 ORC3 OSBP OTOGL OVCH2 OXCT1 OXSR1 P2RX6 PAAF1 PACC1 PAH PAK5 PARD3B PCDH15 PCDH7 PCDH9 PDE1B PDE4D PDLIM1 PDLIM5 PDPR PDSS1 PDZD2 PEX5L PFDN5 PFN4 PGM5 PHC1 PHF21B PIGU PIK3R6 PINK1 PIP4K2A PITPNC1 PIWIL4 PJA2 PLA2G4A PLCB1 PLCZ1 PLEKHM2 PLPP7 PLPPR1 PM20D1 PMFBP1 PNLIPRP3 POLR3B PPP1R10 PPP1R1A PPP6R2 PREP PREX1 PRKAB1 PRKAG2 PRKCB PRKCI PRKG1 PRKN PROC PROM1 PRR16 PRSS55 PSMD12 PTCHD3 PTPN20 PTPN21 PTPRC PTPRE PWP2 QRICH1 RAB10 RAB1B RAB28 RAB36 RAB38 RABGAP1L RAD51AP2 RAI14 RALA RALGDS RALGPS1 RAP1A RARB RARRES1 RASGEF1B RBFOX1 RBFOX3 RBM26 RBM38 RBMS3 RCAN1 RDX REEP2 RERG RFX4 RGMB RHOBTB3 RIN3 RNF130 RNF220 ROBO1 ROBO2 ROS1 RPS6KA2 RPS7 RPTOR RRM2B RSPH14 RSRC1 RTKN RTN4 RTN4RL1 RUBCN RYR2 RYR3 SACK1G SAG SAMD5 SATB2 SCAP SCARA3 SCNN1B SDC3 SDK1 SDK2 SEC23A SELENOM SEMA3C SEMA5A SEMA5B SEMA6A SERINC5 SERPINI2 SFI1 SGSM3 SH3BP1 SH3RF1 SHANK2 SHCBP1L SHPK SI SLC10A7 SLC15A4 SLC17A8 SLC1A4 SLC22A15 SLC25A17 SLC27A6 SLC30A10 SLC31A1 SLC35B2 SLC38A1 SLC39A14 SLC39A9 SLC44A1 SLC45A4 SLC46A3 SLC4A1AP SLC5A10 SLC5A8 SLC5A9 SLC6A11 SLC7A14 SLC7A2 SLC9A2 SLIT2 SLIT3 SMC3 SMC6 SMIM11 SMTNL2 SMYD3 SNCA SNU13 SNX13 SNX14 SNX29 SON SP3 SP6 SPAG17 SPATA22 SPATS2 SPECC1L SPIC SPIRE2 SPNS2 SPNS3 SPOCK1 SPPL3 SRBD1 SRGAP1 SRP68 SRSF4 SSTR3 ST13 ST6GAL2 ST8SIA2 STAB2 STAMBPL1 STK33 STK4 STT3B SUGCT SULF1 SUSD4 SVIL SVOP SWT1 SYT12 SYT14 TAFA4 TAPBPL TASP1 TBC1D14 TBC1D32 TBC1D9B TBKBP1 TBL1XR1 TBPL1 TENM2 TERF2IP TESC TFAP2B TGIF2 THSD7A TIAM1 TIMP2 TJP2 TM2D1 TMCO4 TMED7 TMEM123 TMEM184B TMEM255B TMEM267 TMEM41A TMEM51 TMOD1 TMPO TMTC2 TNRC6B TNS3 TP53I11 TP63 TPCN2 TRABD2B TRAF5 TRAK1 TRIL TRIP4 TSPAN18 TSPAN9 TTC1 TTC23L TTC3 TTC7A TUBB2B UBASH3B UBE2E2 UBE2G1 UBR3 UCP2 UGGT2 UNC5D UPB1 UPF2 UROS USB1 USH2A USP47 UVRAG VAMP1 VAV3 VCAN VPS13B VTCN1 VWA5A WAC WARS2 WDCP WDR49 WNT9B WWP2 XKR6 XRCC4 ZBBX ZCCHC17 ZEB1 ZFAND3 ZFHX3 ZFP42 ZFPM2 ZNF217 ZNF319 ZNF385B ZNF536 ZNF618 ZNRF3

Column: peerj-09-11580-s002.xls-Supp_T2_VEP_rrBLUP-Unnamed_24
Caption: Next, we used the GBM approach (see Table 2, Table 3, **Table S5**)  Supplementary tables  Click here for additional data file
Genes (576): AAAS AACS ABCA4 ABCA5 ABCC1 ABCC5 ACAN ACOT4 ADAMTS12 ADAMTS17 ADAT1 ADCY10 ADGRL2 ADGRV1 ADNP ADRA1A AGMO AGO1 AHI1 AIDA ANK1 ANKRD44 ANKRD55 ANKS1B ANO3 ANXA9 APBB2 APCDD1L ARFGEF3 ARHGAP21 ARHGAP24 ARHGAP29 ARHGAP9 ARID3B ARL15 ARMC9 ARMH3 ARPP21 ARSG AS3MT ASB4 ASCC3 ASIC2 ASPH ASTN2 ATE1 ATG7 ATP5PB ATP8A2 ATRNL1 B3GALNT1 BAIAP2 BANK1 BCAS1 BIN1 BIN3 BMP7 BMPR1B BRINP1 BRWD1 BTAF1 C21orf91 C5orf34 CA10 CABIN1 CACNA1E CACNA1I CAGE1 CAMK1D CAMKK1 CAMKMT CASS4 CAST CASTOR2 CCDC85A CCND3 CCNJL CD96 CDC42EP1 CDH20 CDH8 CDK6 CDYL2 CENPP CEP120 CEP152 CEP295 CERS6 CHCHD6 CHODL CILK1 CIMIP2C CLCN3 CLDN10 CMIP CNDP2 CNPY1 COL15A1 COMMD10 CORO1C COX6A2 CPEB3 CPNE4 CPS1 CRACD CRB1 CREB3L2 CREB5 CRISP3 CSF1R CSGALNACT2 CSPP1 CSTF1 CTNNA3 CTNND2 CTNS CTSC CXXC5 CYBRD1 DAB2 DCC DDR2 DENND1B DGKD DHX38 DIP2C DISC1 DLC1 DLGAP1 DLGAP4 DNAH11 DNAJB13 DNAJC28 DNASE1 DOCK9 DPF3 DPP10 DPYD DPYS DROSHA DTHD1 E2F6 EBF1 ECM2 EDRF1 EFCAB5 EIF2B2 EIF4ENIF1 ELOA ELOVL2 ENOX1 ENPP1 EPB41 EPHA4 EPHA7 EPSTI1 ERBB4 ERC2 ETV6 EWSR1 EXOC6 EXOC6B EXT1 EXTL3 EYA2 FAM114A1 FAM13A FAM171B FAM174A FAM3B FAM53B FAM78A FBXL7 FGF10 FGF12 FGF14 FHIT FKBP15 FOSL2 FRAS1 FRMD4A FRMD8 FRRS1 FSTL5 GAB2 GABARAPL2 GABBR1 GABRB2 GALNT14 GAS2 GASK1A GDAP2 GEMIN4 GFPT1 GFRA2 GGT5 GLI1 GLI3 GLI4 GNA12 GNAL GNAZ GPAM GPC5 GPC6 GPR149 GPR176 GRID1 GRIK4 GRM5 GTF2A1L GUCY1A2 GYPC H2AC17 HAO1 HAO2 HAP1 HCN1 HDAC5 HIBADH HMBOX1 HS3ST3A1 HS6ST3 HSP90AB1 IARS1 ICE2 IDE IFT57 IGDCC4 IL17B IL1R1 IL33R IL6ST INPP4B INPP5J INTS9 IQCJ ISM1 ISOC1 ITGAM ITPK1 JAKMIP2 JAZF1 JKAMP KATNB1 KCND2 KCNG4 KCNH8 KCNQ3 KCNQ5 KIAA0513 KIAA1217 KIAA1328 KIF13A KIF17 KIF21B KIFC3 KIRREL3 KLHDC7A KLHL29 KLHL3 KMT2C KSR2 L3HYPDH LAPTM4B LHFPL7 LIN7C LINC02210-CRHR1 LRIG3 LRRC31 LRRC4C LRRC74B LRRIQ4 MAB21L3 MACROD2 MAN2A1 MAP3K4 MAP3K5 MAPRE3 MARCHF4 MARS1 MAST4 MBD5 MCMDC2 MDM4 MECOM MED27 MEIS1 MFSD2B MGAT5 MGAT5B MGMT MITF MKRN1 MLIP MND1 MOB3B MPP7 MRPL48 MRPS23 MRTFA MSR1 MTCL2 MTMR3 MTPN MTSS1 MTUS2 MVK MYBPC1 MYG1 MYNN MYO10 MYO18B MYO1H MYOT MYRFL MYRIP NALF1 NAV1 NCAM1 NCBP1 NDUFB9 NEBL NEK1 NEK7 NFE2L3 NFIA NFKBIE NHSL1 NIPAL3 NKAIN2 NOL11 NOL8 NOS1AP NPAS4 NRG1 NRSN1 NRXN3 NSF NSMCE2 NUP54 OLFM1 OR2AT4 OR52W1 ORC3 OSBP OTOGL OVCH2 OXSR1 PAAF1 PACC1 PAH PAK5 PARD3B PCDH9 PDE1B PDE4D PDLIM5 PDPR PDSS1 PEX5L PFDN5 PFN4 PGM5 PHF21B PIGU PIK3R6 PINK1 PIP4K2A PIWIL4 PJA2 PLA2G4A PLCB1 PLEKHM2 PLPP7 PLPPR1 PMFBP1 PNLIPRP3 POLR3B PPP1R10 PPP1R1A PPP6R2 PREP PREX1 PRKAB1 PRKAG2 PRKCB PRKCI PRKG1 PROC PROM1 PRR16 PRSS55 PSMD12 PTPN20 PTPN21 PTPRC PTPRE QRICH1 RAB28 RAB36 RAB38 RABGAP1L RAD51AP2 RALA RALGPS1 RAP1A RARRES1 RBFOX1 RBFOX3 RBM26 RBM38 RCAN1 REEP2 RERG RGMB RHOBTB3 RIN3 RNF220 ROBO1 ROBO2 ROS1 RPS6KA2 RPS7 RPTOR RRM2B RSPH14 RSRC1 RTKN RTN4 RTN4RL1 RUBCN RYR2 RYR3 SACK1G SAG SATB2 SCAP SCARA3 SCNN1B SDC3 SDK1 SEC23A SEMA5A SEMA5B SEMA6A SERINC5 SERPINI2 SGSM3 SH3RF1 SHANK2 SHCBP1L SI SLC10A7 SLC15A4 SLC17A8 SLC1A4 SLC22A15 SLC25A17 SLC27A6 SLC35B2 SLC39A14 SLC39A9 SLC44A1 SLC45A4 SLC46A3 SLC4A1AP SLC5A8 SLC6A11 SLC7A14 SLC7A2 SLIT2 SLIT3 SMC3 SMC6 SMTNL2 SNCA SNX13 SNX14 SNX29 SON SP3 SP6 SPATS2 SPIC SPIRE2 SPNS2 SPNS3 SPOCK1 SPPL3 SRBD1 SRGAP1 SRP68 SRSF4 SSTR3 ST13 ST6GAL2 STAMBPL1 STK33 STK4 STT3B SUGCT SULF1 SUSD4 SVIL SVOP SWT1 SYT12 SYT14 TAFA4 TAPBPL TASP1 TBC1D32 TBC1D9B TBKBP1 TBPL1 TERF2IP TESC TFAP2B TGIF2 THSD7A TIAM1 TM2D1 TMCO4 TMEM123 TMEM184B TMEM255B TMEM267 TMEM41A TMEM51 TMTC2 TNRC6B TNS3 TP53I11 TP63 TRABD2B TRAF5 TRAK1 TRIP4 TSPAN18 TSPAN9 TTC1 TTC3 TTC7A UBASH3B UBE2E2 UBR3 UGGT2 UNC5D UPB1 UPF2 UROS USP47 UVRAG VAV3 VCAN VPS13B VTCN1 VWA5A WAC WDCP WDR49 WNT9B WWP2 XKR6 ZBBX ZCCHC17 ZEB1 ZFAND3 ZFHX3 ZFP42 ZNF217 ZNF385B ZNF536 ZNF618 ZNRF3

Column: peerj-09-11580-s002.xls-Supp_Table_4_Plink_VEP-Unnamed_5
Caption: Next, we used the GBM approach (see Table 2, Table 3, **Table S5**)  Supplementary tables  Click here for additional data file
Genes (1213): ABCA5 ABCA6 ABCA8 ABCA9 ABCC3 ABCC4 ABCC5 ABI3BP ABR ACACA ACAD11 ACAP1 ACBD4 ACBD5 ACE ACOX1 ACSF2 ACVR2B ADAM10 ADAM11 ADAMTS13 ADAMTS14 ADAMTS17 ADAMTS9 ADAMTSL1 ADAP2 ADARB2 ADGB ADGRB3 ADGRG6 ADIPOR1 ADPRM AFDN AGBL1 AGTPBP1 AHCTF1 AHI1 AIDA AIFM2 AIG1 AKR1C1 AKR1C2 ALAD ALDH1A2 ALDH1A3 ALG2 ALG5 ALOX12 ALOX15 ALOX5AP ANAPC7 ANK3 ANKDD1A ANKFN1 ANKRD16 ANKRD28 ANKRD6 ANKS6 ANKUB1 ANO10 ANXA1 AOPEP AP1B1 AP2B1 AP4E1 APBA1 APBB1IP APH1B APP APTX AQP9 ARHGAP18 ARHGAP21 ARHGAP27 ARHGEF26 ARID4B ARID5B ARL4D ARL5B ARL8A ARMC2 ARMC7 ARPC4 ARPP21 ARSG ARVCF ASCC1 ASCC2 ASCC3 ASIC2 ASTN2 ATG5 ATG7 ATP10A ATP11A ATP4B ATP5F1A ATP6V0A2 ATP6V1A ATP8A2 ATP8B1 ATP9B ATXN7 AUH B3GAT2 B3GLCT B4GALT1 BACE2 BACH1 BACH2 BAIAP2 BBX BCKDHB BCL7A BCLAF1 BECN2 BFSP2 BHLHA9 BICC1 BICDL1 BIN3 BLK BLTP2 BMI1 BPTF BRD3 BRINP1 BRINP3 BRWD1 BUB1B C17orf113 C1orf115 C5 C5orf52 C9orf43 CA10 CA12 CACFD1 CACNA2D3 CACNB1 CACNB2 CADM2 CADPS CAMK1D CAMKK1 CAMKK2 CAMSAP2 CARD14 CASR CAVIN1 CAVIN4 CBX1 CCDC122 CCDC170 CCDC180 CCDC182 CCDC3 CCDC42 CCDC47 CCDC50 CCDC60 CCDC7 CCL1 CCL11 CCL5 CCNB2 CCNY CCR8 CCT6B CCT8 CD109 CD300C CD96 CDADC1 CDC14B CDC27 CDC42BPA CDC73 CDCA2 CDH19 CDK1 CDK12 CDK3 CDK5RAP2 CDRT4 CELF2 CENPW CEP112 CEP152 CEP162 CEP85L CFAP52 CFAP77 CGNL1 CHCHD6 CHD3 CHEK2 CHFR CHL1 CHMP6 CHRM3 CIMIP2B CKS2 CLDN10 CLDN17 CLN6 CLSTN2 CLVS2 CLYBL CMTM7 CMTM8 CNKSR3 CNTFR CNTLN CNTN3 CNTN4 CNTN6 CNTNAP1 CNTRL COG2 COL12A1 COL13A1 COL15A1 COL19A1 COL27A1 COL5A1 COL6A6 COL8A1 COLQ COMMD2 COMT COPB2 COPS2 CORO1C CORO2B COX10 CP CPB1 CPB2 CPNE4 CPOX CRB1 CRYBA1 CRYBB2 CRYBG1 CRYGS CRYL1 CRYZL1 CSGALNACT2 CSPG5 CSRP1 CTIF CTNNA3 CUBN CUX2 CXADR CYB5R1 DACH1 DAPK1 DBF4B DBH DCAF7 DCAKD DCBLD1 DCBLD2 DCC DCLK1 DDHD1 DDO DDX42 DDX51 DDX59 DENND1A DENND1B DESI2 DGKG DGKH DHRS7C DHTKD1 DHX30 DHX36 DHX8 DIP2C DISC1 DNA2 DNAH14 DNAH2 DNAH9 DNAI1 DNAJC1 DNAJC12 DNAJC3 DNASE1L3 DOCK5 DOCK9 DONSON DOP1A DPYSL2 DSCAM DTX1 DUSP18 DYM DYNC2I2 DYRK1A DZIP1L ECT2L EFCAB5 EFHB EGLN1 EIF4A3 ELF3 ENDOV ENHO ENKUR ENOX1 ENPP3 EPB41L4B EPC1 EPG5 EPHA7 EPHB1 EPN3 EPSTI1 ERAL1 ERC2 ERCC6L2 ERG ERICH6B ESR1 ESR2 ESRRG EVA1C EVI2A EWSR1 EXTL3 EYA4 EYS EZH1 F10 FAM107B FAM117A FAM149B1 FAM171A1 FAM20A FAM219A FAM221B FAM222B FAM3D FAM78A FAM81A FANCM FBF1 FBP1 FBP2 FBXL4 FBXO16 FBXO21 FBXO28 FBXO8 FDFT1 FECH FERMT2 FGF12 FGF14 FHIT FICD FKBP15 FKTN FLT1 FLT3 FNDC1 FNDC3A FNDC8 FOCAD FOXJ1 FOXP1 FREM1 FRMD4A FRMD4B FRMD5 FRMD6 FRY FSAF1 FSD1L FXN FXR2 FYCO1 FZD2 FZD3 GABRB3 GABRG3 GABRR1 GABRR2 GADL1 GALK2 GALNT7 GALNT9 GALNTL6 GART GAS7 GASK1A GATA4 GBE1 GCN1 GCNT3 GEMIN4 GFRA2 GIT2 GK5 GLOD4 GLRA3 GNA13 GNA14 GNAQ GNB5 GNE GNPAT GOLGA2 GOLGA4 GOLM1 GOSR1 GP1BA GPATCH2 GPC5 GPC6 GPD1L GPR156 GPR158 GRIK1 GRIK2 GRIN3A GRK3 GRM1 GRM7 GSX1 GTF2A2 GTF3C5 GUCD1 HACE1 HACL1 HAP1 HBS1L HDAC5 HDHD2 HECTD4 HEG1 HELZ HEMK2 HERC1 HERC4 HES7 HHLA2 HINT2 HINT3 HIRA HIVEP2 HK1 HKDC1 HLCS HLF HMBOX1 HMCN2 HMGB1 HMGN1 HNRNPF HORMAD2 HPS3 HPS4 HRH1 HROB HS3ST3B1 HS6ST3 HSD17B1 HSD17B3 HSDL2 HSPBAP1 HSPH1 HUNK IFT57 IFT80 IGF2BP2 IGF2R IGSF11 IKZF3 IL20RA IL33 IMPG1 INHBA INPP5J INTS9 IPCEF1 IPO5 IQCJ IQSEC1 IRAK1BP1 ITGA8 ITGA9 ITGB1 ITGB3 ITGBL1 ITIH2 ITIH5 ITPR1 ITSN1 IYD JAK2 JCAD JMJD1C JPT1 JUP KALRN KANSL1 KAT2B KATNAL1 KBTBD12 KCNAB1 KCNH8 KCNJ16 KCNJ6 KCNMB3 KCTD10 KDM4C KIAA0753 KIAA1143 KIAA1217 KIAA1958 KIF13B KIF14 KIF15 KIF21B KIF24 KIF26B KIF5B KIFBP KLF12 KLHL1 KLHL12 KREMEN1 KRT10 KRT14 KRT39 KRT40 KSR1 KSR2 KYAT1 L3MBTL3 LACTB LAD1 LAMA2 LAMA4 LARP4B LARP6 LCP1 LGALS9 LGR6 LHFPL6 LIG3 LIMD1 LINGO2 LIPC LIPG LIPH LMBRD1 LMO7 LNX2 LOXHD1 LPAR1 LPP LRCH1 LRFN5 LRP11 LRR1 LRRC28 LRRC3B LRRC75A LRRC75B LRRC8A LRRC9 LRRK1 LRRTM3 LRSAM1 LSAMP LTN1 LYZL4 MALRD1 MAMDC2 MAP1LC3C MAP2K6 MAP3K4 MAP3K5 MAP4 MAP4K5 MAP7 MAPK4 MAPKAP1 MAPT MASTL MBNL2 MCHR2 MCU MDFIC2 MDGA2 MDN1 ME1 ME2 MED1 MED12L MED13L MED23 MED27 MEF2A MEIG1 MEOX1 METTL2A MFAP3L MGAT5B MIA3 MICAL1 MINK1 MIPEP MITF MKRN2 MLEC MLH1 MLLT10 MLXIP MOB3B MORC3 MORN3 MPHOSPH8 MPHOSPH9 MPP7 MRC1 MRM3 MRO MRPL38 MRPS23 MSANTD3-TMEFF1 MSI2 MSRA MSRB2 MTCL3 MTHFD1L MTPAP MTR MTRF1 MTUS2 MUSK MVB12B MVK MYCBPAP MYH10 MYH2 MYLK MYO16 MYO18B MYO1D MYO1E MYO1H MYO3A MYO5B MYO5C MYO6 MYORG MYPN MYRIP MYZAP MZT1 N4BP2L2 NAALADL2 NAGLU NALCN NALF1 NAV1 NBEA NCAM2 NCBP1 NDFIP2 NDUFB6 NEBL NECTIN3 NEFH NEK11 NEK7 NF1 NGLY1 NHLRC3 NHSL1 NID2 NISCH NKAIN2 NKIRAS1 NKX2-6 NLE1 NLGN1 NLK NOC4L NOL11 NOS1 NOS2 NPTX1 NR1I2 NRP1 NSF NSRP1 NT5C NTN1 NTRK2 NTRK3 NUDT13 NUSAP1 OAS2 ODAD2 OGFOD3 OIP5 OLFM1 OLFM4 OLFML2A ONECUT2 OPRM1 OR13C3 ORC3 OSBP2 OSBPL10 OSTM1 OSTN OTOP2 OTOP3 OXNAD1 OXSR1 P2RY12 P3H2 P4HA1 P4HTM PACRG PAK2 PAK6 PALD1 PALLD PALM2AKAP2 PAQR9 PARD3 PARP16 PBLD PBX3 PCCA PCDH8 PCDH9 PCID2 PCMT1 PCNP PCOLCE2 PCSK5 PCSK6 PDE7B PDS5B PDSS1 PDZRN3 PEBP4 PEX7 PFKFB3 PFN1 PGAP4 PHACTR2 PHF12 PHIP PHLPP1 PHYHD1 PIBF1 PIK3R4 PIK3R5 PIK3R6 PIP4K2A PITPNB PITPNC1 PITPNM2 PITPNM3 PITRM1 PKIB PLCD1 PLCH1 PLCL2 PLD2 PLD5 PLEKHG1 PLEKHM1 PLPP7 PLPPR1 PLS1 PLXDC2 PNLDC1 PNMA2 POLE3 POLR1D POMGNT2 POP5 POPDC3 PPARG PPM1E PPP1R12B PPP1R9B PREP PRKAB1 PRKCA PRKCQ PRKN PROK2 PRPF18 PRPF8 PRRC2B PRSS55 PRTFDC1 PRTG PSMB6 PSMG1 PSPC1 PSTPIP2 PTGES2 PTPN3 PTPN7 PTPRC PTPRD PTPRG PTPRK PWP2 QKI QTGAL RAB11FIP4 RAB20 RAB27A RAB27B RAB32 RABEP1 RABGAP1 RABIF RAF1 RALGPS1 RANBP6 RAP1GAP2 RAPGEF1 RARA RARB RARRES1 RARS2 RASA3 RASAL1 RBFOX3 RBM26 RBM6 RBMS3 RCAN1 RET REXO4 RFC3 RFFL RFTN1 RFX6 RGS17 RGS21 RGS3 RGS7 RGS9 RHBDL3 RHOBTB1 RIMBP2 RIMS1 RNASEK RNF13 RNF157 RNF167 RNF17 RNF43 RNPEP ROBO1 ROBO2 ROR2 RORA RORB RPH3A RPL12 RPS6KA2 RPS6KB1 RPSA RPTOR RRAGD RSAD1 RSPO3 RSRC1 RSU1 RTN1 RTN4IP1 RTRAF RUNX1 RUSC2 RWDD2B RYR2 SACM1L SACS SAMD4A SAMD5 SAR1A SART3 SATB1 SAV1 SCAF4 SCAF8 SCAI SCARA3 SCIMP SCML4 SCN10A SCN11A SCN5A SCO1 SDF2 SDK2 SEC11C SEC13 SEC22C SEC61A1 SEC61A2 SEC61B SECISBP2 SECISBP2L SELENOM SELENOT SEMA5B SENP6 SEPTIN9 SESN1 SETD2 SEZ6 SFMBT2 SFSWAP SGSH SH3GL2 SHB SHPK SHPRH SI SIM2 SIPA1L2 SIRT1 SLC12A1 SLC14A2 SLC16A6 SLC19A1 SLC22A16 SLC24A2 SLC25A11 SLC25A25 SLC2A12 SLC2A6 SLC33A1 SLC35D2 SLC35D3 SLC35E4 SLC35F1 SLC35F3 SLC37A1 SLC38A10 SLC39A11 SLC46A2 SLC46A3 SLC4A7 SLC6A11 SLC6A20 SLC6A6 SLC7A14 SLC8B1 SLC9A9 SLC9D1 SLFN11 SLFN14 SLITRK6 SLTM SMAD4 SMAD6 SMARCC1 SMC4 SMC5 SMG6 SMIM11 SMOC2 SMPD2 SMTNL2 SMYD3 SNRK SNX30 SNX9 SOCS7 SOD1 SOD2 SON SOST SP2 SP6 SPAG8 SPATA17 SPATA22 SPATA31D1 SPICE1 SPNS2 SPNS3 SPOCK2 SPOCK3 SPOP SPTAN1 SRP68 SS18L2 SSH2 ST8SIA6 STAM STARD13 STK24 STT3B STX7 STX8 SUCLG2 SUSD1 SUSD4 SVEP1 SVIL SVOP SYK SYNE1 SYT2 TAAR2 TAB2 TACR2 TADA3 TAF1A TAF3 TAFA1 TAOK3 TARS3 TBC1D32 TBC1D5 TBCCD1 TBCD TBL1XR1 TBPL1 TCF12 TDRD7 TEK TEN1 TENT5A TEX14 TEX29 TEX9 TFB1M TFDP1 TGFB2 TGFBR1 TGFBR2 THBS2 THRA THRB THSD4 TIAM1 TIAM2 TIMP2 TIPE3 TJP2 TLR5 TM2D3 TM4SF1 TM4SF4 TM4SF5 TM9SF2 TMEFF1 TMEM108 TMEM120B TMEM132C TMEM132D TMEM132E TMEM181 TMEM233 TMEM236 TMEM244 TMEM255B TMEM260 TMEM272 TMEM94 TMPRSS15 TMTC4 TNC TNFRSF19 TNFSF11 TNFSF8 TNNI1 TP53BP2 TPCN1 TPRG1 TRAK1 TRANK1 TRIM32 TRIM47 TRIM59 TRIM65 TRIM67 TRMT10C TRPC1 TRPM3 TSC1 TSC22D1 TSEN2 TSPAN15 TSPOAP1 TSTD2 TTC28 TTC3 TTK TUBD1 TULP4 TUT7 TXLNB TXNDC16 TXNL1 TYSND1 UACA UBA5 UBAP1 UBAP2 UBASH3A UBE2E2 UBE2G1 UBE2G2 UBE2T UBE3A UBE3B UBE3D UCHL5 UCN3 UFL1 UGGT2 ULBP1 ULK4 UMODL1 UNC13B UNC13C UNC45B UPB1 UPF2 USH2A USP12 USP16 USP36 USP43 USP6NL USPL1 UST UTP18 UTRN UTS2B UTS2R VAV2 VEPH1 VILL VIPR1 VMO1 VMP1 VPS13A VPS26C VSIG10 VTA1 VWA8 WAC WASF3 WDFY2 WDHD1 WDR27 WDR37 WDR48 WDR6 WDR7 WNT7A WNT9B WTAP XKR6 XRN1 XXYLT1 YPEL2 ZBTB2 ZBTB24 ZBTB7C ZC3H12D ZCCHC7 ZDHHC14 ZDHHC3 ZEB1 ZMYM5 ZMYND11 ZNF232 ZNF26 ZNF367 ZNF385C ZNF385D ZNF395 ZNF407 ZNF438 ZNF462 ZNF516 ZNF605 ZNF618 ZNF660 ZNF662 ZNF782 ZNF79 ZNF84 ZNHIT3 ZNRF3 ZZEF1

Column: peerj-09-11580-s002.xls-Supp_Table_4_Plink_VEP-Unnamed_24
Caption: Next, we used the GBM approach (see Table 2, Table 3, **Table S5**)  Supplementary tables  Click here for additional data file
Genes (1011): ABCA5 ABCA6 ABCA8 ABCA9 ABCC3 ABCC5 ABI3BP ABR ACACA ACAD11 ACAP1 ACBD4 ACBD5 ACOX1 ACSF2 ACVR2B ADAM11 ADAMTS13 ADAMTS14 ADAMTS17 ADAMTS9 ADAMTSL1 ADAP2 ADARB2 ADGRB3 ADGRG6 ADPRM AFDN AGTPBP1 AHCTF1 AHI1 AIDA AIFM2 AIG1 ALAD ALDH1A2 ALDH1A3 ALG2 ALOX15 ALOX5AP ANAPC7 ANKDD1A ANKFN1 ANKRD16 ANKRD28 ANKRD6 ANKS6 ANKUB1 ANO10 AOPEP AP1B1 AP2B1 AP4E1 APBA1 APBB1IP APH1B APP ARHGAP18 ARHGAP21 ARHGAP27 ARHGEF26 ARID4B ARID5B ARL4D ARL5B ARL8A ARMC2 ARMC7 ARPC4 ARPP21 ARSG ARVCF ASCC1 ASCC2 ASCC3 ASIC2 ASTN2 ATG5 ATG7 ATP11A ATP4B ATP6V0A2 ATP8A2 ATP8B1 ATP9B AUH B3GAT2 B3GLCT B4GALT1 BACE2 BACH1 BACH2 BAIAP2 BBX BCKDHB BCL7A BCLAF1 BECN2 BFSP2 BHLHA9 BICC1 BICDL1 BIN3 BLK BLTP2 BPTF BRD3 BRINP1 BRINP3 BRWD1 C17orf113 C1orf115 C5 C5orf52 C9orf43 CA10 CA12 CACFD1 CACNA2D3 CACNB1 CACNB2 CADM2 CAMK1D CAMKK1 CAMKK2 CAMSAP2 CARD14 CASR CAVIN1 CAVIN4 CBX1 CCDC122 CCDC170 CCDC180 CCDC3 CCDC47 CCDC50 CCDC60 CCNB2 CCNY CCT6B CCT8 CD109 CD96 CDADC1 CDC27 CDC42BPA CDC73 CDCA2 CDH19 CDK1 CDK12 CDK3 CDK5RAP2 CEP112 CEP152 CEP162 CEP85L CFAP52 CFAP77 CGNL1 CHCHD6 CHD3 CHFR CHL1 CHMP6 CIMIP2B CKS2 CLDN10 CLN6 CLSTN2 CLVS2 CLYBL CMTM7 CMTM8 CNKSR3 CNTFR CNTLN CNTN3 CNTN4 CNTN6 CNTNAP1 COG2 COL12A1 COL13A1 COL15A1 COL19A1 COL27A1 COL6A6 COL8A1 COLQ COMMD2 COMT COPB2 COPS2 CORO1C CORO2B CP CPB1 CPB2 CPNE4 CRB1 CRYBA1 CRYBB2 CRYBG1 CRYGS CRYL1 CRYZL1 CSGALNACT2 CSPG5 CSRP1 CTIF CTNNA3 CUBN CUX2 CXADR CYB5R1 DACH1 DAPK1 DBF4B DBH DCAF7 DCAKD DCBLD1 DCBLD2 DCC DCLK1 DDHD1 DDX42 DDX51 DDX59 DENND1A DENND1B DESI2 DGKG DGKH DHRS7C DHTKD1 DHX30 DHX36 DHX8 DIP2C DISC1 DNA2 DNAH9 DNAI1 DNAJC1 DNAJC12 DNASE1L3 DOCK5 DOCK9 DONSON DOP1A DPYSL2 DSCAM DTX1 DUSP18 DYM DYNC2I2 DYRK1A DZIP1L ECT2L EFCAB5 EFHB ELF3 ENDOV ENOX1 ENPP3 EPB41L4B EPC1 EPG5 EPHA7 EPHB1 EPN3 EPSTI1 ERC2 ERCC6L2 ERG ESR1 ESR2 ESRRG EVA1C EWSR1 EXTL3 EYA4 FAM117A FAM149B1 FAM171A1 FAM20A FAM221B FAM222B FAM78A FANCM FBF1 FBXL4 FBXO21 FBXO28 FBXO8 FDFT1 FECH FERMT2 FGF12 FGF14 FHIT FKBP15 FLT1 FLT3 FNDC3A FNDC8 FOCAD FOXJ1 FOXP1 FREM1 FRMD4A FRMD4B FRMD5 FRMD6 FSAF1 FSD1L FXR2 FYCO1 FZD2 FZD3 GABRB3 GABRG3 GABRR2 GADL1 GALK2 GALNT7 GALNT9 GALNTL6 GART GAS7 GASK1A GATA4 GBE1 GCN1 GCNT3 GEMIN4 GFRA2 GIT2 GK5 GLRA3 GNA13 GNA14 GNB5 GNE GOLGA4 GOLM1 GOSR1 GP1BA GPATCH2 GPC5 GPC6 GPR156 GPR158 GRIK1 GRIK2 GRIN3A GRK3 GRM1 GRM7 GSX1 GUCD1 HACE1 HACL1 HAP1 HBS1L HDAC5 HDHD2 HECTD4 HELZ HEMK2 HERC1 HERC4 HES7 HHLA2 HINT3 HIRA HIVEP2 HKDC1 HLCS HLF HMBOX1 HMCN2 HMGN1 HORMAD2 HPS3 HPS4 HRH1 HROB HS3ST3B1 HS6ST3 HSDL2 HSPBAP1 HSPH1 HUNK IFT57 IFT80 IGF2BP2 IGSF11 IKZF3 IL20RA IL33 IMPG1 INPP5J INTS9 IQCJ IQSEC1 IRAK1BP1 ITGA8 ITGA9 ITGB1 ITGBL1 ITIH5 ITPR1 ITSN1 IYD JAK2 JCAD JMJD1C JPT1 KANSL1 KAT2B KATNAL1 KBTBD12 KCNAB1 KCNH8 KCNJ16 KCNJ6 KCNMB3 KCTD10 KDM4C KIAA1217 KIAA1958 KIF14 KIF15 KIF21B KIF24 KIF26B KIF5B KIFBP KLF12 KLHL1 KREMEN1 KRT10 KRT14 KRT39 KRT40 KSR1 KSR2 L3MBTL3 LACTB LAD1 LAMA4 LARP6 LCP1 LGR6 LHFPL6 LIG3 LIMD1 LIPC LIPG LIPH LMBRD1 LMO7 LNX2 LOXHD1 LPAR1 LPP LRCH1 LRFN5 LRP11 LRR1 LRRC28 LRRC3B LRRC75A LRRC75B LRRC8A LRRC9 LRRK1 LRRTM3 LRSAM1 LSAMP LTN1 LYZL4 MAMDC2 MAP1LC3C MAP2K6 MAP3K4 MAP3K5 MAP4 MAP4K5 MAP7 MAPK4 MAPKAP1 MAPT MASTL MBNL2 MCU MDFIC2 MDGA2 MDN1 ME1 ME2 MED1 MED12L MED13L MED23 MED27 MEOX1 MFAP3L MGAT5B MIA3 MICAL1 MINK1 MIPEP MITF MKRN2 MLH1 MLLT10 MLXIP MOB3B MORC3 MPHOSPH8 MPHOSPH9 MPP7 MRM3 MRO MRPL38 MRPS23 MSANTD3-TMEFF1 MSI2 MSRB2 MTHFD1L MTR MTRF1 MTUS2 MUSK MVB12B MVK MYCBPAP MYLK MYO18B MYO1D MYO1E MYO1H MYO5C MYO6 MYORG MYPN MYRIP MZT1 NAALADL2 NAGLU NALCN NALF1 NAV1 NBEA NCAM2 NCBP1 NDFIP2 NEBL NECTIN3 NEFH NEK11 NEK7 NF1 NGLY1 NHLRC3 NHSL1 NID2 NISCH NKAIN2 NKIRAS1 NKX2-6 NLE1 NLGN1 NLK NOC4L NOL11 NOS1 NOS2 NPTX1 NR1I2 NRP1 NSF NSRP1 NT5C NTN1 NTRK2 NTRK3 NUDT13 OAS2 ODAD2 OIP5 OLFM1 OLFM4 OLFML2A ONECUT2 OR13C3 ORC3 OSBP2 OSBPL10 OSTM1 OTOP2 OTOP3 OXNAD1 OXSR1 P2RY12 P3H2 P4HA1 P4HTM PACRG PAK6 PALD1 PALLD PAQR9 PARD3 PARP16 PBLD PBX3 PCCA PCDH8 PCDH9 PCID2 PCMT1 PCNP PCSK5 PCSK6 PDE7B PDS5B PDSS1 PDZRN3 PEBP4 PEX7 PFKFB3 PGAP4 PHACTR2 PHF12 PHIP PHLPP1 PHYHD1 PIBF1 PIK3R4 PIK3R6 PIP4K2A PITPNB PITPNM2 PITPNM3 PITRM1 PKIB PLCH1 PLCL2 PLD2 PLD5 PLEKHG1 PLEKHM1 PLPP7 PLPPR1 PLS1 PLXDC2 PNLDC1 PNMA2 POLR1D POMGNT2 POP5 POPDC3 PPARG PPM1E PPP1R12B PPP1R9B PREP PRKAB1 PRKCA PRKCQ PROK2 PRPF8 PRRC2B PRSS55 PRTFDC1 PRTG PSPC1 PTGES2 PTPN3 PTPN7 PTPRC PTPRD PTPRG PTPRK QKI QTGAL RAB11FIP4 RAB20 RAB27A RAB27B RABEP1 RABGAP1 RABIF RAF1 RALGPS1 RANBP6 RAP1GAP2 RAPGEF1 RARA RARRES1 RARS2 RASA3 RASAL1 RBFOX3 RBM26 RBM6 RBMS3 RCAN1 RET REXO4 RFC3 RFTN1 RFX6 RGS17 RGS21 RGS3 RGS7 RGS9 RHOBTB1 RIMBP2 RIMS1 RNASEK RNF13 RNF157 RNF17 RNPEP ROBO1 ROBO2 ROR2 RORA RORB RPH3A RPS6KA2 RPS6KB1 RPTOR RRAGD RSAD1 RSRC1 RSU1 RTN4IP1 RUNX1 RUSC2 RYR2 SACS SAMD4A SAMD5 SAR1A SART3 SATB1 SAV1 SCAF4 SCAF8 SCAI SCARA3 SCIMP SCML4 SCN10A SCN11A SCN5A SCO1 SDF2 SEC11C SEC13 SEC22C SEC61A1 SEC61A2 SECISBP2 SECISBP2L SEMA5B SENP6 SEPTIN9 SESN1 SETD2 SEZ6 SFMBT2 SFSWAP SGSH SH3GL2 SHPRH SI SIM2 SIPA1L2 SIRT1 SLC12A1 SLC16A6 SLC19A1 SLC22A16 SLC24A2 SLC25A11 SLC2A12 SLC2A6 SLC33A1 SLC35D3 SLC35F1 SLC35F3 SLC37A1 SLC38A10 SLC39A11 SLC46A2 SLC46A3 SLC4A7 SLC6A11 SLC6A20 SLC6A6 SLC7A14 SLC8B1 SLC9A9 SLFN11 SLFN14 SLITRK6 SLTM SMAD4 SMAD6 SMARCC1 SMC4 SMG6 SMOC2 SMPD2 SMTNL2 SNRK SNX30 SNX9 SOCS7 SON SOST SP6 SPAG8 SPATA17 SPNS2 SPNS3 SPOCK2 SPOCK3 SPOP SPTAN1 SRP68 SS18L2 ST8SIA6 STAM STK24 STT3B STX7 STX8 SUCLG2 SUSD1 SUSD4 SVEP1 SVIL SVOP SYT2 TAAR2 TAB2 TACR2 TADA3 TAF1A TAF3 TAFA1 TAOK3 TARS3 TBC1D32 TBC1D5 TBCCD1 TBPL1 TCF12 TEK TENT5A TEX9 TFB1M TFDP1 TGFB2 TGFBR1 TGFBR2 THBS2 THRA THRB THSD4 TIAM1 TIAM2 TIPE3 TM2D3 TM4SF1 TM4SF4 TM4SF5 TM9SF2 TMEM108 TMEM120B TMEM132C TMEM132D TMEM181 TMEM236 TMEM244 TMEM255B TMEM260 TMEM272 TMEM94 TMPRSS15 TMTC4 TNC TNFRSF19 TNFSF11 TNNI1 TP53BP2 TPCN1 TPRG1 TRAK1 TRANK1 TRIM47 TRIM65 TRIM67 TRMT10C TRPC1 TRPM3 TSC1 TSC22D1 TSEN2 TSPAN15 TSPOAP1 TSTD2 TTC28 TTC3 TTK TUBD1 TUT7 TXLNB TXNDC16 TXNL1 TYSND1 UACA UBA5 UBAP1 UBAP2 UBASH3A UBE2E2 UBE2G2 UBE2T UBE3A UBE3B UBE3D UGGT2 ULK4 UMODL1 UNC13B UNC13C UPB1 UPF2 USP12 USP16 USP43 USP6NL USPL1 UST UTP18 UTRN UTS2B VAV2 VEPH1 VILL VIPR1 VMP1 VPS13A VPS26C VSIG10 VTA1 VWA8 WAC WASF3 WDFY2 WDHD1 WDR37 WDR48 WDR6 WDR7 WNT7A WNT9B WTAP XKR6 XRN1 XXYLT1 YPEL2 ZBTB2 ZBTB24 ZBTB7C ZC3H12D ZCCHC7 ZDHHC14 ZDHHC3 ZEB1 ZMYM5 ZMYND11 ZNF232 ZNF26 ZNF367 ZNF385C ZNF385D ZNF395 ZNF407 ZNF438 ZNF462 ZNF618 ZNF660 ZNF662 ZNF782 ZNF79 ZNHIT3 ZNRF3 ZZEF1

Column: peerj-09-11580-s002.xls-Supp_Tables_5_and_6-Unnamed_7
Caption: Next, we used the GBM approach (see Table 2, Table 3, **Table S5**)  Supplementary tables  Click here for additional data file
Genes (15): ACSL3 ARHGAP24 ARID4B ATP6V1A CHGB CMIP DSCAML1 FCHSD2 FGFR2 HAPSTR1 HMBOX1 KHDRBS3 PICK1 PRICKLE2 SH3RF2

Column: peerj-09-11580-s002.xls-Supp_Tables_5_and_6-Unnamed_19
Caption: Next, we used the GBM approach (see Table 2, Table 3, **Table S5**)  Supplementary tables  Click here for additional data file
Genes (61): ABL1 ACOXL ADARB1 ARHGAP24 AUTS2 BTBD9 CDH12 CHST11 CTNNA3 DBT EFR3A ENKUR EXT2 FBLN5 FBXO7 FGF3 FYB2 GCNT2 GTF2I HIVEP1 HS6ST3 ITGA6 JKAMP KBTBD12 KIFAP3 LRGUK LRP1B LRPPRC MEGF11 MTMR12 NDUFA10 NRP1 OTUB2 PCNX1 PDE4B PHACTR1 PRR11 PTPRD PTPRM RBMS3 RGS17 RIN2 RIOK1 ROR1 SGCD SHROOM3 SIL1 SYT14 TGFBR3 THSD7B TMEM131L TNR TRIL TTC1 TTYH2 VTI1A WFDC1 YTHDC2 ZBTB16 ZDHHC14 ZNF827
